Source: Rummagene, which extracts columns of genes from supplementary tables. Genes are given as human symbols even where the study used another organism, and not in the table's order.

Genes (85): DGAT1 SREBF2 LPCAT4 ACSL5 LPL LPIN3 ABCA1 THRSP PRKAA2 ACSL4 AKT3 FADS2 EEF1A1 BDH1 SLC2A3 AGPAT3 SLC7A5 ACSL1 ACSL3 AGPAT5 SCD SLC2A8 NAAA SPTLC2 TSC2 GPAM RHEB SLC3A2 CSN3 SPHK2 LPIN2 SLC36A1 RPL23 SLC1A5 SLC27A3 FABP4 FASN SLC7A1 ABCG2 SREBF1 IGFBP5 CERS2 RPL35 SLC2A1 MYC RETN SGPL1 MTOR RPS6KB1 OSBPL10 PRLR CD36 FADS1 EIF4EBP1 PRKAB1 INSIG2 AKT1 RPS6 ACSS2 INSR PIK3C2A SLC27A6 PLIN2 VLDLR SLC1A1 IRS1 LPIN1 LALBA RPL22 EEF2 LARS1 FABP3 FABP5 MAPK14 ACACA OSBPL2 GPAT4 TNFRSF12A SPTLC1 EIF4E BTN1A1 TSC1 XDH GSK3A TP53
Column: pone.0033268.s015.xlsx-Sheet1-Gene
Caption: addition, despite the fact that >80% of microarray results were confirmed using qPCR (Additional **file S5**)  Tabulated results of microarray vs. quantitative RT-PCR data for 89 genes. (XLSX)  Click here for additional data file

Paper: PMC3299771
